Paper: PMC6921233 (part 2 of 2)
Source: Rummagene, which extracts columns of genes from supplementary tables. Genes are given as human symbols even where the study used another organism, and not in the table's order.

Column: mmc3.xlsx-DEPs_CRC_vs_normal_control-Gene_Symbol
Genes (853): UBASH3B, GDI1, TGFB1, APOF, CA4, SLC12A7, CP, CALD1, GNAI3, TCP1, ITGA2, SLA2, CAP1, GANAB, ARL8B, ANXA3, PSMA2, GLCE, SAR1A, GC, PTPRJ, AMBP, TUBB1, HSPG2, ATP2A3, ITGB3, CORO1A, DCD, TSPAN14, PI4K2A, SLC3A2, ATP8A1, GP9, PPIA, GGH, C1RL, DSP, BST2, FCN3, MYLK, SYTL4, THBS1, AFM, CPB2, GNG2, TUBB, CCT6A, FN3K, PGK1, KCTD12, HBB, PARK7, FCGBP, ENPP4, TUBA4A, DUSP3, ACE, SERPINA6, PIN1, BANF1, DCN, ITGA2B, CTSC, EIF5A, ANK1, A1BG, MME, SLC43A3, MYH9, CAPZA2, RAB13, MMP2, CA1, KALRN, DIAPH1, RAB10, SPTB, ANGPT1, NAPG, CLEC3B, WBP2, MMP9, SLC37A1, CYFIP1, CCT7, PKHD1L1, SNAP23, ATRN, DYNLL1, CAPN1, PPP1CA, DDAH2, HBD, NDNF, SERPINA3, ARSL, ARL6IP5, TPT1, ITIH2, ACP1, KNG1, SERPINB6, ALDOA, CFL1, THBS4, ALAD, CD14, OSTF1, CNP, CCT3, C1S, STX12, LCN2, COL6A2, CHMP2A, IGFBP6, PARP4, SPARC, CYBRD1, KRT1, SERPINA7, GAPDH, RPS27A, RAB14, CNDP2, RAP1A, CD109, PDGFB, SERPINA4, PSMB4, FGL1, SEMA7A, HLA-DRA, VNN2, EZR, TTYH3, S100A8, PSAP, SERPING1, ATP11B, GNB2, CDH5, AARS1, ATP6V1B2, LCAT, EIF5B, ATP6V1A, RPN1, PGD, CPNE3, RNH1, ADAMTSL4, OXSR1, SYK, SLC44A1, EEF2, EHD3, FCAR, TLN1, FGR, PARVB, CAND1, ELMO1, BLVRB, ROCK2, AHSG, SCAMP2, LY6G6F, HRG, TIMP1, CDC42, TFPI, GRB2, VAMP3, SND1, CLEC1B, CFB, LCP1, GLRX, CD47, MYL6, C5, SHBG, CAB39, RAB32, IQGAP1, PLSCR1, CD9, LYZ, VTN, FBN1, TFRC, VIM, RHBDF2, INF2, TIMP3, TTR, SERPINA10, ITGAL, EIF3A, PTTG1IP, A2M, ATP2A2, ARHGAP18, GOLGA7, MVP, LGALS3BP, CRP, CDC50A, OAF, APRT, GNA13, ICAM2, BPGM, SAA1, CIB1, PDIA6, ATP1B3, GDI2, VNN1, TXN, EPB41, PRDX5, YWHAQ, VTI1B, P4HB, SCARF1, GNB1, ALDOC, KRT2, PCYOX1, CD5L, CFHR3, ESYT1, TPP2, TSG101, SDC4, PYGL, RELN, TPM3, MOB1B, HGS, TPM4, APOC1, SPP2, PRDX1, F9, C8A, PODXL, CYBB, KRAS, SULF2, RAB27B, PPP2R1A, PPBP, ADH1B, SLC1A5, RAC1, PEBP1, HPR, CANX, MINK1, RABEP1, PGM1, ANGPTL6, YWHAZ, LAMTOR2, PLS3, WASF2, FLOT2, FERMT3, CLCA1, SERPINC1, FETUB, RPS8, TRPC6, RP2, ABCC4, ALOX12, NRP1, SPTBN1, TMOD3, GSTP1, ANXA2, CHL1, SDCBP, LPL, LTF, LNPEP, CAPNS1, PLXDC2, M6PR, F8, APOH, DYSF, APOM, RAB1A, FLOT1, MGAT3, PROZ, GPI, LYN, BGN, CPNE1, EEF1A1, HLA-A, APOD, HYOU1, RRAS, SLPI, FABP4, COL1A2, STX4, GP1BA, SRGN, AZGP1, H2BC12, GSR, RAB8B, ICAM1, P2RX1, SRSF7, RPLP0, CD81, TF, CNNM3, CD82, TWF2, SUB1, VASP, USP8, TUBA1C, CPNE2, KRT5, PDCD6, GRAP2, CSK, PTGES3, SAA4, TNC, MYO1G, S100A9, PDGFA, H1-5, ANO6, MGAM, PSMA5, CNDP1, RGS10, ST13, CLTC, C1QB, MFGE8, LBP, LAMTOR1, CFH, FAS, ATP2B4, PLSCR3, PGLYRP2, SIRPA, PCSK6, ITIH3, SLC30A1, SLC44A2, CAPZA1, PRSS1, APP, TAOK1, TXNDC5, FHOD1, SPP1, CALR, SBSN, LDHA, SERPINB1, SNX3, MASP1, WDR1, GPLD1, CRTAC1, ICAM3, ATP2C1, ACTN1, PSMB7, SMIM1, STK24, CTTN, APOE, APOB, WASF3, HBG1, APOC3, BST1, SRC, ARF4, GCA, SVEP1, SERPINF1, SH3BGRL3, ARRB1, RAB6A, SRI, S100A12, AP1B1, EPX, PSTPIP2, IGLL1, ANGPTL3, ATIC, OLFM1, PSMA4, SPTAN1, EFEMP1, NAPA, MST1, STOM, PTGDS, PTX3, GRN, DERA, F10, CYRIB, SEPTIN5, TJP2, PPP1R12A, PCBP1, NHERF2, IGF2, ST6GALNAC1, GNAQ, CNN2, HABP2, ACIN1, C7, CFI, GYPC, ARPC5, SH3BGRL, ADCY6, PF4, TMEM63B, ABCB6, HLA-C, BCAM, CSRP1, CLCN3, UBE2O, RALB, PLEK, CCT8, ITGA6, F13A1, ANXA11, BSG, AGT, PFKP, NCKAP1, STX7, PRKCSH, SKAP2, STX11, APOA4, GNAS, VAMP8, C4BPB, CDH13, NHERF1, ATP1A1, MBL2, FSTL1, RAB11B, CFD, ZYX, RAB5C, ESAM, CPN1, MAN1A1, CYB5R3, LASP1, ARPC1B, PCMT1, FCER1G, RAB3D, PLG, ATP7A, RPL4, TNN, FCN1, TBC1D10B, PIGR, CFP, ITGA4, RAP1B, IQGAP2, RPL7, SYNCRIP, FLNA, GNB4, EIF4A1, RASA3, SNCA, GNA11, TSPAN9, CA2, STEAP3, PSMB9, AP3D1, SEPTIN7, RASGRP2, DNAJB4, PI16, PON3, CD40LG, TPM1, EPB42, FHL1, PEF1, NPM1, MCAM, PCBP2, CD55, TFG, CCT2, YWHAE, DNM2, ATP6V0A1, PSMA1, SERPINF2, MARCKS, UNC13D, LIMS1, RAB5B, TRIP10, PTGS1, BAIAP2, GSTO1, CPN2, PECAM1, MTHFD1, PON1, TRIM58, ALDH16A1, PLEC, DEK, S100A11, SLC2A3, C1QC, GGT1, CD151, SELP, SLC38A10, AQP1, RPL19, BIN2, TSPAN33, HSD17B11, PRG4, PIP4K2A, SERPIND1, B2M, IST1, ACTN4, CD34, CASP14, CORO1B, LRG1, ACTB, ESD, YWHAB, CD226, CLIC4, ERMAP, ALDOB, CYBA, AP3B1, LGALS3, STXBP3, NUCLEOLIN, SRSF1, GLIPR2, PROS1, ARPC2, ARHGDIB, ENG, TSPAN15, KRT10, LGALSL, DSTN, C1QA, LPA, RAB8A, ARPC3, SERPINA5, RAB37, CR1, ARF3, PLXNB3, EPS8, TMEM87B, PDIA4, FTH1, AK1, ECM1, KRT9, PSMA6, CAPZB, CAT, FTL, RAB4A, HSP90AB1, ATP6V0D1, PDCD6IP, TGM2, ITLN1, TNXB, ENDOD1, RAB21, SLC16A1, ANP32B, F7, ANPEP, MRC1, YWHAG, CORO1C, TPI1, MYO1C, SOD1, H1-3, CFHR2, ACTC1, VPS18, RAN, EIF3CL, BMP1, GMPR, RNASE3, LRP1, PLTP, CRKL, GNAZ, CFHR4, APCS, ITIH1, GNG11, CD177, RAB7A, LUM, ADAMTS13, CRISPLD2, LRRC32, DSG1, UGP2, C1R, TM9SF2, C4BPA, F2, PTPRB, PSMB8, MSN, SLC4A1, PTPRC, RAB35, CD99, GOLM1, ASPN, DOK2, RHOF, CST3, C8G, COLEC11, SUSD1, ACTR2, IL1RAP, RBP4, DOK3, PLXNB2, BASP1, RHOG, SLC7A5, COL18A1, HEG1, COL6A3, S100A4, CFHR5, PRDX2, TBCB, VWF, ANXA1, PSMA3, APOC2, HPSE, ITGAM, ACSL4, HPX, UBA1, ARHGDIA, QSOX2, SFTPD, YES1, DBH, PTPRA, PROC, SRSF6, HGFAC, ECE1, HSPB1, FN1, TOP2B, TAOK3, HMGB1, BTD, MPL, C3, TMSB4X, F11R, MLF2, TUBB4B, YWHAH, ANXA7, PSMB6, PDLIM7, RAB6B, ENO2, SCFD1, RPL6, PZP, C8B, PSMB2, H2BC11, IGSF8, C9, MAPRE2, VCL, KRT14, ADAM10, NAP1L1, FYN, FGL2, ANXA6, MAPK14, CAMP, PLA2G2A, PNP, DBNL, DAAM1, SELL, VPS4A, ILK, MPP1, AMY2A, COMP, APOL1, HSP90AA1, CD163, JAM3, EIF3D, SLC7A1, SLC12A6, MYCT1, STIP1, CD36, G6PD, CFHR1, RPLP2, ANXA4, PDIA3, BRK1, LDHB, F11, PTPN6, UBE2V2, PSMB5, ANXA5, RAB1B, ACTR3, CLIC1, MPO, H1-0, TALDO1, OIT3, RSU1, HSP90B1, DPYSL2, ENO1, RAP2B, CD63, PKM, ITGA5, CRISP3, TREML1, HSPA8, EFNB1, PLXNA4, GPX3, PIP4P2, GNAI2, CCN2, PFN1, CTSG, TAGLN2, PF4V1, TKT, OLFM4, MASP2, AOC3, EHD1, PYGB, STXBP2, SLC2A1, RDX, RHOA, EHD4, APOA5, GPX1, ITGB1, CD44, NCK2, BDNF, VCAN, PPIB, CLIC5, GMFG, ABI1, PDLIM1, LMAN2, RANBP1, COL6A1, COTL1, DKC1, VTA1, VCAM1, HSPA5, PRKAR1A, VCP, C6, DDX3X, ARPC4, RNF11, GNG5, ITGB2, LMBRD2, APMAP, C2, NCKAP1L, STK4, F12, PSMA7, PRDX6, KIF2A, SKP1, PRKCB, CD59

Column: mmc3.xlsx-DEPs_LCC_vs_RCC-Gene_Symbol
Genes (435): RAB8B, CHMP2A, FSTL1, CFHR5, LAMTOR1, C4BPA, EFNB1, SERPING1, STOM, SUB1, RHOG, MASP1, CCT3, CD59, PSMA7, SLC7A5, PPBP, RAB4A, ANGPTL6, ATIC, ARRB1, ANPEP, H2BC12, PTGDS, STK4, SERPINF2, SELP, CFHR2, ENPP4, ATP8A1, ANXA4, TNC, CCT6A, HPSE, TTR, ATP7A, LTF, GNB2, H2BC11, EPB42, RAB7A, PIGR, SCAMP2, MASP2, ST6GALNAC1, APOH, ASPN, RAB1B, GC, OIT3, HSPG2, LYZ, CA4, ATP6V1B2, CCT7, RPS27A, SLC37A1, ATP6V0A1, GCA, IST1, M6PR, EIF3D, CD36, SLC16A1, RAB5C, SERPINA6, COL6A3, MGAT3, APOD, CR1, SLC2A1, SLC44A1, TXN, HPX, HSD17B11, CD55, ATP11B, TAOK3, RPL7, TPM1, OLFM1, H1-0, CDH13, RAP2B, STX7, S100A11, LNPEP, RPL6, LRRC32, DNAJB4, APRT, QSOX2, PLSCR1, SRSF1, F7, GLIPR2, ALOX12, HEG1, SERPINC1, H1-5, EPS8, VCAM1, RPLP2, SPARC, ATP2B4, SAA4, TSPAN14, VCP, C4BPB, KRAS, HBG1, FCN1, PON3, PLXDC2, TFPI, TMEM87B, CLTC, BDNF, ATP2A2, TGM2, TMEM63B, MYCT1, CPNE1, PSMA3, AOC3, AGT, PODXL, ITGB3, RPL4, PTPRB, CD226, SERPINB6, ATP2A3, HLA-DRA, MYL6, H1-3, RBP4, NUCLEOLIN, CYBB, ATP6V0D1, EEF1A1, CCN2, PI16, CFI, SEMA7A, ARL8B, C3, SULF2, RAB35, ALDH16A1, TSPAN9, C8B, PSMB9, GNAI3, P2RX1, CPNE2, RPS8, RELN, IGLL1, VAMP3, SRSF6, PSMB5, HSPA8, FTH1, CNNM3, DEK, PIN1, ANXA1, RAB5B, TSPAN15, LAMTOR2, CD34, STEAP3, PSMA1, ANGPT1, FCGBP, CD14, FHL1, P4HB, ADCY6, BLVRB, APOF, VPS4A, ARL6IP5, SLC44A2, CD9, ITGA2, BMP1, PRG4, GOLM1, VPS18, C1RL, C8A, PCBP1, GLCE, EIF5B, GGH, APOA5, CD151, TMSB4X, CAMP, FLOT2, TSPAN33, HLA-C, CYB5R3, ATP1A1, SLC43A3, AMY2A, ATP2C1, ICAM3, SAA1, SKP1, GNAS, CFH, GPLD1, VIM, COL6A2, RAB3D, TTYH3, IGSF8, TFG, A1BG, CLCA1, C5, ABCB6, ITGA4, GGT1, ATP6V1A, PECAM1, OSTF1, PDCD6, SELL, GDI1, ATP1B3, FN1, ITGA2B, TGFB1, LY6G6F, FABP4, SCARF1, DPYSL2, MYO1G, IGFBP6, SPP1, CDH5, SBSN, WBP2, APOA4, BSG, AQP1, FCN3, PLTP, FGL1, RDX, SERPINA7, SERPINA3, KNG1, PSMA2, PON1, APOB, CD5L, SRI, DYSF, FYN, CDC50A, AARS1, PLSCR3, NHERF2, SRSF7, PDCD6IP, OLFM4, LRG1, ITGB2, CFHR1, DERA, RAB21, DDX3X, SFTPD, THBS4, PROS1, SDCBP, ABCC4, CHL1, ITGA6, BCAM, PTX3, SHBG, CLCN3, SPP2, MGAM, SLPI, HMGB1, TBC1D10B, GP9, RAB14, TM9SF2, HPR, ADAM10, PIP4P2, MAPK14, MPO, SERPINA5, VTA1, RAC1, ITLN1, AK1, LUM, ALAD, PGD, HGFAC, AP1B1, ALDOC, TFRC, MBL2, CD47, TCP1, STXBP3, RAB8A, MFGE8, LRP1, MVP, RPL19, TRPC6, C1QB, VAMP8, LMBRD2, STX12, VTI1B, C1QA, MME, CD82, SMIM1, ITGAM, RNF11, ECM1, BTD, RABEP1, COLEC11, APOM, PF4, PTPRC, CFP, CPNE3, EPB41, CD40LG, FBN1, PFKP, ITGAL, ANK1, RAP1A, APCS, GYPC, VWF, PARP4, AP3B1, EFEMP1, TMOD3, MPL, F8, CYBRD1, RP2, NAPA, CTSG, UGP2, CLEC1B, EHD4, PSMB4, CD81, SNX3, LCAT, PF4V1, FLOT1, CD177, PI4K2A, SERPIND1, NAP1L1, MCAM, C1QC, RAN, ARF4, PSMB6, THBS1, ADAMTS13, ENG, SLC1A5, SLC30A1, PYGL, C1R, C6, ANP32B, AP3D1, APOC2, HGS, PSMA5, LGALS3, ANXA5, PROZ, USP8, ANXA6, LCN2, PTTG1IP, COL6A1, CYBA, FCAR, FAS, ST13, CCT8, ANXA7, CFHR3, FTL, AZGP1, RPLP0, C1S, ANXA3, SLC4A1, ESD, LGALS3BP, ANXA11, A2M, CD63, DNM2, HBB, PSMA6, PSMB7, GANAB, SLC12A7, ITGB1, PSMA4, SLC7A1, ABI1, BANF1, TF, ERMAP, AFM, C8G
